Source: Rummagene, which extracts columns of genes from supplementary tables. Genes are given as human symbols even where the study used another organism, and not in the table's order.

Genes (17): CD55 SERPINE1 FGF2 ETS2 INHBA ITGA2 VEGFC IL1B PLAUR TGFB1 GDF15 MMP1 ICAM1 CD9 IL1A CCL2 ICAM3
Column: 13238_2021_887_MOESM2_ESM.xlsx-SASP-related_genes-Unnamed_1
Caption: Supplementary file2 (XLSX 383 kb)

Genes (287): ARHGAP28 AGA LPL SALL3 VAT1L KAT2A INTU HSPB1 RPL22L1 SLC6A6 NOTCH1 SLC36A4 FEZF1 SMAD7 RAB25 ATP1A2 GPHRB WARS1 ABHD12B HIF3A FRA10AC1 CAVIN3 IDO1 QRICH2 GRPEL2 KLKB1 B4GALT6 RPS27L IRAG1 ZNF844 COL9A1 COBLL1 IFT52 AKAP1 BCHE LCP1 GLS TPCN1 HEMK1 PIEZO2 PARL CCND1 CR2 FZD6 TMEM45A TDG ACOXL STC1 NALF2 MAMDC4 CCN2 FZD7 MACROH2A2 SLC27A3 CDAN1 ATG16L2 BANP LIN7A BMP4 CTNNA2 S100A4 LCK IQGAP3 FAN1 TOMM20 COL1A1 MTHFD1L RAB17 FOXI3 UHRF2 BOLA2B NR2F2 EIF3C NANOGP8 ADCY5 HMX2 PDIA5 CPS1 BAMBI STOX2 CUEDC1 TSPAN31 TEK DDHD2 ZDHHC23 CORO1A WLS LMAN2L TRIB3 S100A10 NRP1 DYSF PIPOX TTC39C SOX21 CHCHD2 SAT1 BBS9 OBSCN ADAMTS19 FECH SREBF1 SORBS3 LRRC2 PLEKHA1 HSPA4L FOXO3 CLDN4 TCF7 NOL8 MCUB EDA2R CUZD1 PLA2G6 MIB2 LYST AHSA1 CCDC80 DDIT4 TMPRSS2 AP1S2 P4HA1 ABHD3 PIDD1 CDCA4 EPN2 P3H2 SESN1 PLA2G3 KDR IER2 SLC38A4 FKBP4 BRSK2 PRKAG1 TSNAX CRELD1 PRDM14 GNG2 PTGR3 CFDP1 DOC2A IMPDH1 CHORDC1 ERMP1 TFAP2A ENTREP1 PRUNE2 RBM43 ARNT2 NPTX1 AKAP7 TNFAIP2 PRTFDC1 S100A16 BCOR PDK1 TEP1 ANXA1 EDEM3 GAL HERC4 ZFP62 ADSS1 IDH2 SUGP2 ZFYVE16 INPP5D FOSL1 TBCK SCARA3 MPDZ NIBAN1 AMOTL2 FGFR3 CLDN15 PTN ALCAM CIRBP ZNF331 ZFHX2 EOGT FAM111A MAN2B2 RAB13 SMAD6 PKDCC STRA6 CXCL12 CNMD SLC7A5 GPX3 CEP85L APELA RNASEH2B ZMAT3 PAN2 GARS1 SPP1 SEZ6 POU3F2 MYO15B CEP152 RHBDF2 PHC2 ID1 RHBDL3 TOX3 MT1G COL2A1 SLC7A11 B3GNT2 PHACTR2 ELMO1 PITPNB ZNF334 SYN3 GRB14 DOK4 CDKN1A UNC5B PROM1 NRP2 SFRP1 ID2 ID4 HSPH1 PHLDA3 PDZRN3 ATAD3C EZH2 NR2F1 GDPD5 TMEM50B HSP90AA1 AKR1E2 OLFM2 SLC30A1 GSDMB ANXA2 CLU IRAK1 GCFC2 FAT4 PIGL PCK2 PPID TMEM59L GPHRA C1orf21 MEDAG THAP2 KNDC1 FABP7 DHRS7 IGFBP5 MAP1B DNAJA1 VGF SLC22A23 HS3ST5 TM7SF3 UST PGAP3 B3GALT1 EGR1 PEX6 UBE2J1 FBN1 VIM CXCL5 FLT1 TPP1 ACTA1 LTB4R DHX34 MYLIP ZFHX3 LRP4 PCYOX1L PCSK9 RBM3 ATF7IP TSPAN18 SLC38A5 COQ8A KIF17
Column: 13238_2021_887_MOESM2_ESM.xlsx-RNAseq_hESC_39_vs_37-Differentially_expressed_genes_DEGs_under_febrile_temperature_39_in_hESC
Caption: Supplementary file2 (XLSX 383 kb)

Genes (287): CCND1 GDPD5 LCP1 PDIA5 SLC7A11 RNASEH2B CHCHD2 DOC2A SLC38A5 BBS9 AMOTL2 MCUB LYST POU3F2 ZNF334 LMAN2L TTC39C CUZD1 TMPRSS2 PCYOX1L COBLL1 ID2 STOX2 FAM111A TBCK ZDHHC23 ID1 ZFHX2 AKAP1 TDG PLA2G3 BRSK2 NIBAN1 P4HA1 COL1A1 KAT2A HEMK1 MAN2B2 S100A4 ZFP62 DDHD2 WARS1 CHORDC1 EIF3C ELMO1 CPS1 HMX2 SPP1 RHBDF2 NRP1 SMAD7 FLT1 COQ8A NR2F2 CXCL12 ACOXL CORO1A ID4 S100A16 AKAP7 NANOGP8 FZD7 TM7SF3 MPDZ GRB14 THAP2 SORBS3 PRTFDC1 MAP1B MYO15B SCARA3 F8A1 FKBP4 ATG16L2 PIGL TRIB3 B3GALT1 CDAN1 DYSF RASL10B MYLIP KDR TSNAX GCFC2 CLDN15 IDH2 FEZF1 HIF3A ADAMTS19 GNG2 ZFHX3 TPP1 FBN1 PLEKHA1 CDKN1A PIEZO2 PKDCC NRP2 PROM1 NPTX1 PHLDA3 PGAP3 PRKAG1 ABHD12B PTN UBE2J1 PCK2 TCF7 UST STRA6 DNAJA1 ZMAT3 PAN2 PCSK9 CTNNA2 PLA2G6 FABP7 TOX3 PPID P3H2 FECH DOK4 UNC5B INPP5D ZNF331 EOGT B4GALT6 EDEM3 HSPH1 PARL GLS FOXO3 SREBF1 OLFM2 CCDC80 ALCAM HSPA4L KLKB1 TEK AP1S2 DDIT4 CRELD1 TSPAN31 OBSCN MEDAG LRRC2 C1orf21 LCK DHRS7 MTHFD1L SYN3 SFRP1 TEP1 CEP152 GPHRB MAMDC4 PDZRN3 NALF2 PHC2 IFT52 RHBDL3 FZD6 AGA INTU WLS TFAP2A BMP4 RAB17 RPS27L KNDC1 MIB2 IRAG1 TMEM50B GRPEL2 CFDP1 LTB4R NR2F1 SLC22A23 B3GNT2 TMEM45A CCN2 ERMP1 ARNT2 VGF PITPNB ACTA1 IER2 VIM SLC30A1 BANP RPL22L1 TOMM20 LRP4 ZFYVE16 DHX34 PDK1 PEX6 GPHRA GAL MACROH2A2 SEZ6 IQGAP3 NOL8 LIN7A PIPOX MT1G IDO1 FGFR3 SOX21 FAT4 TNFAIP2 CXCL5 PRDM14 ANXA2 SALL3 FRA10AC1 RAB13 CLU EPN2 VAT1L ABHD3 ADSS1 COL9A1 STC1 EDA2R RBM43 TSPAN18 HERC4 HS3ST5 SLC6A6 S100A10 BCOR NOTCH1 IRAK1 ENTREP1 FOXI3 FOSL1 BCHE BAMBI AHSA1 RAB25 PIDD1 QRICH2 IGFBP5 RBM3 UHRF2 HSPB1 EZH2 ATF7IP ADCY5 SLC27A3 LPL PTGR3 COL2A1 PHACTR2 ATP1A2 ZNF844 FAN1 SLC38A4 CLDN4 GSDMB SMAD6 EGR1 CUEDC1 TMEM59L GPX3 SUGP2 IMPDH1 CDCA4 SESN1 ATAD3C KIF17 CR2 ANXA1 ARHGAP28 PRUNE2 AKR1E2 CAVIN3 CIRBP TPCN1 SLC7A5 BOLA2B CNMD SAT1 HSP90AA1 CEP85L SLC36A4
Column: 13238_2021_887_MOESM2_ESM.xlsx-RNAseq_hESC_39_vs_37-Unnamed_1
Caption: Supplementary file2 (XLSX 383 kb)

Genes (486): RCN3 SNX3 PPP1R14A CCNA2 GTSE1 SPR PKD1L1 TPP1 TFRC UTP15 HMGA1 IDUA GALNS MAFB NICOL1 SRSF2 NCAPG2 NRARP TMEM100 EPHX2 SOX12 ERMP1 PRDX5 VRK1 RNPEPL1 SYNCRIP BRCA1 CDCA4 SELENOW ABHD6 METRN NQO1 LRRC8B CNN1 IGF2 FZD8 ZNF444 ZNF185 CTPS1 UBALD2 PYCR1 TOMM20 SHROOM1 BRIP1 ARRDC3 AHSA1 EPOR ANP32E LRRC32 TM2D2 MAMDC4 CIT NUP98 GSN SIL1 WDHD1 PPP1R3F VSIR AGFG2 ZNF467 RAB11B RFC3 MAGED2 INF2 NFATC4 RBM3 CTSD YJU2B PRR11 CDC25A IGFBP4 APOE UBE2J1 SH3TC1 PLD3 LMAN2L SMAD6 TOP2A CLN6 P4HA1 IRF2BP2 SEMA3G EML2 GIMAP4 SLITRK4 MANF EBI3 CXXC5 ENGASE ERP29 P3H4 KCNMB4 PIK3C2A OBSCN EIF4A2 ATP1B1 SACS STC1 NUP50 CLU DAPK2 FAM124B NME3 MT2A PUS7 PALM DAPK3 ZC3H12C CRELD1 SLC22A17 NUCKS1 BCL3 COL6A1 ARMCX2 ODC1 AGAP3 GDI1 MIS18BP1 DYRK1B NISCH USP1 SIPA1 KAT2A ADA RNF152 PCBD1 ORC1 TRPM4 HSP90B1 BANP COLEC12 SPIN4 ASAH1 NCEH1 SEMA6C PHLDA3 MIB2 HS6ST1 PLPP3 PODXL TPST2 LYVE1 RRM2 DGKD ZWINT CIRBP NCAPG CNPY3 DAB2 STYXL1 BCAM DDX21 STAB1 PNPLA6 PHGDH YPEL3 CPT1A ESPL1 RAMP2 ID3 SLC45A4 SLC7A8 MKI67 HMOX1 FN3K CD82 FERMT3 GINS1 SMAD7 PLK1 GGCX LINGO1 CRIP2 DLG4 TRNP1 ACVRL1 ARHGAP11A HID1 MAD2L1 TDG UBE2L6 TPT1 IGFBP5 ACTA2 TRIM69 TMEM37 CKAP2L POFUT2 EEIG1 DIAPH1 NCR3LG1 P4HA2 SLC7A1 RHPN1 RASGRP2 CDC42EP5 BZW1 PTMS TOMM40 DOCK10 H2AJ RTKN2 NCAPH CACFD1 GNA14 KIF11 SERPING1 SLC1A4 MELK GDF15 ZNF503 NAV1 DEK HECW2 STIL ACKR3 LMNB1 SESN3 NOTCH3 ABCA7 CENPF CEP55 MCM2 HOXB8 E2F8 ST6GAL1 SMC2 FES MANBA CDC6 BRCA2 FCGRT IGFBP3 CLDN5 APLN MCM3 NGFR RNASEH1 NT5DC2 OS9 RENBP TACR1 MKNK2 DDHD2 SV2A RAD51AP1 SERPINH1 RALGAPA2 ZNF714 BCLAF1 NR1H3 CHST7 NPDC1 MXD4 FAM43A IL33R CAVIN2 H2BC12 UPP1 RFTN2 CDCA8 TRIM47 HLA-A SUGT1 CUL7 MAPK3 SEMA4F MASTL MYO7A NPR1 PLOD3 RAD18 ITM2C IL10RB LPCAT4 BTBD2 LTBR NEDD9 KIFC2 ATP13A3 TNS2 BAALC ADCY4 ASPM PEX6 IGFBP2 PGLS CSRP2 FKBP2 TMED9 CENPH FARSB LCP1 MMRN2 TNFRSF1B GSDMD CPQ OPRL1 AP2A2 SMTN PDCD4 MYBL2 FBXO5 MAP1LC3A ASPH H2AC6 GDPD5 CCND2 HSPH1 TM7SF2 SLC75A1 FASN SLC38A1 ANAPC1 FNDC3A FOSL1 DENND2A IGDCC3 CTSZ AEBP1 LTBP3 CBLN2 PSME4 PBK SPINK5 DACT1 SKA3 CBX5 EDEM1 TNFSF10 ARSA BAMBI KIF20B ENPP2 GRN FKBP4 F11R VAMP5 CMKLR1 TTK CERS4 FANCI ANLN PLOD1 BLM SMPD1 RRM1 KNL1 CD109 MYO15B KNTC1 RNF141 LPL POP1 CHRAC1 CERCAM CFDP1 SHCBP1 SLC6A6 H2BC5 RRAS GREM1 GJA4 SOX7 PRKDC MTHFD1 RASSF4 BRI3 SULF1 NRIP3 C4orf46 DLGAP5 CDC45 E2F7 ASF1B LRP8 MCM10 MMP9 TMEM74B TCIRG1 CDC27 MEF2C CENPI CLEC14A NRCAM RHOJ CPT1C TIMP3 MBNL1 MYO5A HLA-C MYORG C22orf23 SHROOM3 FAM78A GIMAP5 RAPGEF4 MRC2 TMEM154 RNASE1 DLAT SLC25A39 BUB1B SERPINE2 KBTBD11 HIF3A MCM6 MYCN CLSTN3 FTL ABCD1 DIAPH3 RHBDF2 ABCC4 EDEM2 CALCRL CEACAM1 CXCR4 RBBP9 NOLC1 MATCAP1 GPR137 SUPT16H NUCB1 MCM5 NEDD4L KIF2C PLK4 TUBGCP3 ASXL2 GGT1 MT1E QRICH2 RGL3 NDC1 H6PD MARCHF2 EXOSC9 ACADSB KANK3 BAIAP3 KIAA1217 MCM4 ATG16L2 MAF FTH1 RHOBTB3 BPNT2 SLC36A4 CRABP2 STC2 CYP1A1 DKC1 INPP5D XRCC2 EFNA1 VEPH1 PLVAP LAMB2 TRIP13 UBA7 DHX33 MTHFD1L HTRA3 INTS3 RHOB ACSL4 ALDH2 SLC7A11 CTSA PWWP2B ATAD2 HELLS REC8 GSDMB BGN PBXIP1 TLE2 TEP1 TXNRD1 MCM7 BUB1 COL6A2 HSPB1 PDIA6 MEST
Column: 13238_2021_887_MOESM2_ESM.xlsx-RNAseq_hEC_39_vs_37-Differentially_expressed_genes_DEGs_under_febrile_temperature_39_in_hEC
Caption: Supplementary file2 (XLSX 383 kb)

Genes (494): RAB11B SHROOM1 FAM43A BZW1 NCAPG CD82 PGLS FZD8 CIT RGL3 NCEH1 E2F8 RHOBTB3 LRRC32 YPEL3 RTKN2 FBXO5 MATCAP1 NRIP3 GGCX SOX7 UPP1 CPT1C CSRP2 MT-ND3 GINS1 PSME4 LTBR CBLN2 FTL RHBDF2 RRM1 SLC45A4 RNASE1 MMRN2 PRICKLE4 FANCI ZNF714 TCIRG1 TACR1 NAV1 ACKR3 GDPD5 ARRDC3 RNASEH1 TRNP1 CBX5 BPNT2 ZNF503 HIF3A RASGRP2 SKA3 SLC7A8 PBK ANLN ASPH ORC1 CERS4 MKNK2 KANK3 CTSD LCP1 RASSF4 CXXC5 CDCA8 GRN NUCKS1 FN3K CRIP2 GREM1 NUP50 ATAD2 MAF AEBP1 H2BC5 FERMT3 TXNRD1 EXOSC9 ADCY4 SPIN4 SLC75A1 SH3TC1 MAPK3 HSP90B1 ESPL1 E2F7 KBTBD11 TOP2A SLC1A4 SERPINE2 SMTN NUP98 NOTCH3 BUB1 COLEC12 UHRF1 ACSL4 VAMP5 CUL7 MCM7 MAD2L1 SMAD7 DHX33 CHST7 BLM LRRC8B OPRL1 TPP1 SERPING1 LTBP3 CDC27 HLA-A SACS SMC2 KCNMB4 NUCB1 OS9 ZNF444 IGFBP3 DOCK10 DIAPH3 CLN6 DKC1 RAPGEF4 PEX6 PLOD3 GALNS BRIP1 TOMM40 MCM10 RENBP NGFR HMGA1 IL33R ZNF185 CENPF KIF20B PTMS NR1H3 SRSF2 SERPINH1 NOLC1 AHSA1 RRM2 ASAH1 BCL3 IGFBP2 GSDMB GNA14 SOX12 COL6A2 TEP1 RNF152 RHOB MAFB BUB1B TNS2 BRCA1 PHLDA3 HMOX1 TRPM4 NRARP SPR SEMA4F HOXB8 TTK MYO7A DLAT RBM3 EIF4A2 ARHGAP11A CFDP1 GDF15 LMAN2L H2AJ GIMAP5 PYCR1 BANP NICOL1 MYCN IGFBP4 BRCA2 KAT2A AGFG2 PPP1R14A FTH1 TM7SF2 NCAPG2 DACT1 ASF1B YJU2B EDEM1 SUPT16H FCGRT PLVAP UTP15 MYO5A NPR1 KIAA1217 MYO15B MCM6 VSIR SULF1 ODC1 ACADSB SHROOM3 BTBD2 SV2A ABCA7 MTHFD1L PIK3C2A FNDC3A SESN3 STAB1 FASN CHRAC1 MKI67 NRCAM H2BC12 SIL1 CDC45 VRK1 TPST2 FAM124B IDUA FOSL1 CNN1 ASXL2 CLSTN3 DLG4 TMEM154 DDX21 ABCC4 EPOR ALDH2 CACFD1 NT5DC2 EPHX2 ATP1B1 CEP55 DDHD2 BGN TUBGCP3 HECW2 KNL1 EFNA1 TM2D2 METRN SNX3 SLC36A4 CCNA2 ABCD1 REC8 MRC2 MXD4 TMEM74B CKAP2L CDCA4 DAPK2 MAP1LC3A BAIAP3 NQO1 SLC7A11 CENPI HTRA3 POP1 OBSCN CCND2 PBXIP1 KIF2C ARMCX2 SMAD6 PRKDC PALM ZC3H12C RRAS CIRBP RALGAPA2 CALCRL CRELD1 MCM2 FES MIS18BP1 PDCD4 EBI3 ASPM TMEM100 ENPP2 NME3 P3H4 PCBD1 PDIA6 DYRK1B ERP29 RBBP9 CRABP2 GDI1 UBA7 PUS7 STIL RAD51AP1 CLEC14A BRI3 SEMA3G INTS3 RAMP2 PLK4 DENND2A CTSZ P4HA1 ENGASE NEDD4L APOE RFC3 GTSE1 IL10RB CERCAM TMEM37 NFATC4 ITM2C PLD3 TXNIP PNPLA6 SYNCRIP RHOJ PLOD1 DLGAP5 CDC25A TOMM20 TDG DGKD CPQ HID1 CD109 CXCR4 MCM4 HSPH1 ST6GAL1 CMKLR1 MAGED2 GJA5 KIFC2 NCR3LG1 NEDD9 GSDMD HLA-C INF2 SHCBP1 SLC6A6 TPT1 RNPEPL1 PLK1 MYBL2 ADA SLC22A17 ATG16L2 IGDCC3 MT-ND6 MBNL1 BAALC TNFSF10 MANF POFUT2 LAMB2 PIGW EDEM2 PKD1L1 IRF2BP2 BAMBI ABHD6 SMPD1 CLDN5 GPR137 MMP9 STYXL1 MT-CYB SLC38A1 DAPK3 SLC7A1 HS6ST1 TIMP3 ATP13A3 UBE2L6 VEPH1 SUGT1 CAVIN2 FARSB RCN3 TFRC CNPY3 CENPH INPP5D BCLAF1 MELK DAB2 F11R RNF141 NISCH MCM3 GIMAP4 C22orf23 LYVE1 SELENOW AP2A2 MASTL TNFRSF1B NCAPH ANP32E ACVRL1 NDC1 CEACAM1 FKBP2 ARSA CYP1A1 PODXL PRR11 ZWINT SIPA1 WDHD1 FAM78A TRIM69 UBE2J1 SLITRK4 TLE2 MTHFD1 ZNF467 MEF2C IGF2 TMED9 NPDC1 CTSA GGT1 FKBP4 C4orf46 XRCC2 P4HA2 IGFBP5 CLU PPP1R3F GJA4 TRIM47 MT2A MEST RFTN2 STC2 H2AC6 EML2 MIB2 CDC42EP5 HSPB1 EEIG1 RHPN1 LPCAT4 LINGO1 LMNB1 SEMA6C ACTA2 TRIP13 AGAP3 PWWP2B PLPP3 CTPS1 PHGDH ID3 MCM5 USP1 QRICH2 STC1 CPT1A LRP8 SLC25A39 BCAM PRDX5 ERMP1 HELLS UBALD2 MT1E LPL KNTC1 ANAPC1 MANBA DEK GSN RAD18 COL6A1 APLN MYORG TUBGCP5 DIAPH1 MAMDC4 CDC6 KIF11 H6PD SPINK5
Column: 13238_2021_887_MOESM2_ESM.xlsx-RNAseq_hEC_39_vs_37-Unnamed_1
Caption: Supplementary file2 (XLSX 383 kb)

Genes (385): HJURP SKA3 IGFBP5 PTGS1 RRM1 P4HA2 CBX5 CENPL MCM7 CKS2 CDC20 MAD2L1 CLSTN2 RAD54L TPST2 NEURL1B IQGAP3 WDR62 CDCA5 PPFIA4 SLIT3 CENPE ARHGAP11A HNRNPM CHTF18 MELK RAD21 EZH2 PBK NUP107 THBS2 ERCC6L ANKRD1 APOE CHEK1 CPA4 ASIC1 RRM2 TGFB2 KIF15 NEK2 PRR11 MAMDC4 POLA1 COL5A1 PTTG1 CRELD1 KDELR3 EGR1 TBCK HELLS ACKR3 CCDC80 CIT CDC45 CENPM NCAPG2 H1-10 MMP1 CENPN DLGAP5 CKAP2L CENPK ALYREF SPAG5 CDKN3 GSDMB IGFBP7 GAS2L3 NCAPH SACK1D CHAF1B CDK19 FOSB PA2G4 PGRMC2 MYEF2 CDCA8 WDHD1 CDCA2 PHF19 SSRP1 CKAP2 PITPNC1 C4orf46 HMGB1 SLC12A8 CENPX EDN1 COL16A1 P4HA1 CENPF GASK1B PLXDC1 MCM4 HEMK1 POLQ P3H2 NCAPD3 BHLHE40 MCM6 SDC1 CDKN1A ESPL1 CLU LITAF PCSK7 ETV1 LOXL4 COL27A1 ACSF2 RACGAP1 NUF2 GADD45B CDKN2C DIAPH3 CCDC18 UBE2C FANCA TK1 H1-0 GPSM2 SAPCD2 LRRC17 SRPX2 MCM8 CLDN4 FBLN2 SMC4 UBE2S NME3 SGO2 STARD10 SKA2 E2F7 TMEM59L BUB1 DAAM2 CCNB1 SCUBE3 HMGA1 ATAD2 DTL FBL GPRIN1 BRCA2 BNIP3 PIF1 C1orf198 ADA KIF11 TUBA1B CCNA2 MYEOV GINS1 IGF2 BRCA1 SMC1A KIF26B HAPLN1 CEBPD CCNB2 MT2A MYL9 PLK4 CSE1L MEIS3 FBXO5 NCAPG SLC2A1 KIF23 INCENP SIK1 GTSE1 GDF6 INHBA PLOD2 SLC7A11 FADS3 MVD IGFBP3 STIL CENPA TAGLN LIG1 COL7A1 PIMREG H2AZ1 COL11A1 TPM1 STC1 H2AX PPP2R5B TMPO MZT1 IDUA COL4A1 SHCBP1 IGFBP4 ACTA2 MYBL2 ECT2 ZNF326 DIO2 AURKB SYNE2 FST ITGA11 FBXO32 ASF1B KIF18B SIRAL2 CENPW TFAM CKS1B BDNF FANCI BIRC5 LRRC15 SH2D4A POC1A MSX1 NOG NTRK3 COL8A1 FBXO2 NSD2 CLSPN KIF4A CEP55 FOXM1 NABP1 TYMS ATP1B1 LCN9 THBS1 SPC25 DUT NT5DC3 CENPU PHLDA3 NCAPD2 MATN2 EME2 HMGB3 NASP KPNA2 KNL1 MCM2 RAD51AP1 CDCA3 TROAP PCLAF ASPM PKMYT1 FOSL1 FOS LMNB2 ARL6IP1 SMC2 GAR1 FKBP5 DEPDC1 DHCR7 LMNB1 SELENOM CENPH ALDOC MN1 AK4 CDT1 CTNS EXOSC9 POLA2 KIFC2 COL1A1 ATF3 SLC22A17 H2AC6 CCNF SCARA3 ADAMTS13 FANCD2 AURKA BMAL2 GINS2 KIF20B GMNN MCM3 FEN1 SKA1 TOP2A KIF2C DHFR STMN1 HMMR IGDCC4 CEMIP MSMO1 FSTL3 HAUS6 RBM3 PGGHG HMGB2 MIB2 PLOD1 H2BC12 CHAF1A CIP2A DEK SELPLG POLD1 DTYMK CENPO PRC1 PLK1 BLM TUBB4B EFEMP1 MFAP4 MIS18BP1 KIF21B TMEM45A PTMA PCSK1N OLFML2A DBF4B ORC6 MCM5 H2BC5 TPX2 CDC25C NUSAP1 TRIP13 MMP2 ESCO2 TMEM119 NDC80 USP1 NFKBIZ ANLN IFI6 AMIGO2 VSTM2L KIF20A TTK ZWINT SPC24 NEDD9 RMI2 APOBEC3B ETV4 SPARC SHISA4 NDC1 KIF14 GREM1 CERCAM SFPQ BUB1B NRGN RHOD TIMELESS ARSA FAM167A CRYBG1 KNTC1 BGN KIF22 CDCA7 NUCKS1 LRRN1 NR4A1 E2F1 TACC3 HMGN2 RNASEH2A ANP32E DDX39A CNTRL DEPDC1B RFC2 TIPE1 KIF18A CDK1
Column: 13238_2021_887_MOESM2_ESM.xlsx-RNAseq_hMSC_39_vs_37-Differentially_expressed_genes_DEGs_under_febrile_temperature_39_in_hMSC
Caption: Supplementary file2 (XLSX 383 kb)

Genes (388): COL1A1 C1orf198 PTTG1 TMEM185A ASIC1 KIF15 ASPM IFI6 HMGB3 KIF14 PHLDA3 SAPCD2 DUT CDK1 COL5A1 ANKRD1 MSMO1 PKMYT1 KNL1 MSX1 PITPNC1 TOP2A KIF22 GADD45B CDKN3 IGFBP4 KIF21B CENPU CDC20 FANCD2 KDELR3 VSTM2L CDKN1A USP1 MCM2 DIAPH3 H1-10 SHCBP1 PTMA SLC2A1 CTNS SKA1 CCDC18 MCM4 NUCKS1 RHOD CBX5 H2BC5 UHRF1 KIF23 PLXDC1 PLK4 SKA2 CENPN GSDMB CDCA8 SLC22A17 IGFBP7 DTL NCAPG IGDCC4 WDHD1 POLA1 DHCR7 TAGLN BDNF ZWINT LIG1 STC1 EZH2 RACGAP1 SMC4 SFPQ FKBP5 CDCA5 RMI2 ESCO2 CEBPD RFC2 KIF18B NSD2 TGFB2 H2AC6 TFAM EFEMP1 MYEF2 PCSK7 IQGAP3 UBE2S RRM1 NUP107 E2F7 CENPF FOXM1 H1-0 COL7A1 NEDD9 OLFML2A TMEM119 RBM3 MEIS3 SPC24 LITAF ARHGAP11A FOSL1 NCAPG2 DEPDC1 CCNA2 H2BC12 CENPA PLOD2 COL8A1 POLQ TIPE1 GAR1 CKS1B NCAPD3 KPNA2 CEMIP PLOD1 BUB1B NTRK3 HMGA1 SIK1 KIF18A AK4 KNTC1 FADS3 CENPH ACSF2 ZNF326 KIF4A SIRAL2 KIFC2 NDC1 CSE1L GINS1 POC1A TPX2 CDC45 CENPE ANP32E CCDC80 HMGN2 DEK ADA TTK HAUS6 PCSK1N EME2 CDC25C MCM3 COL27A1 CENPK KIF20B MMP1 SLC12A8 FBXO32 COL4A1 GTSE1 COL11A1 GAS2L3 FEN1 SPC25 SELENOM THBS2 IDUA PRR11 RAD54L NASP AURKA P4HA2 TROAP GPRIN1 APOE CDCA3 SLC7A11 SCARA3 IGFBP5 CCNB2 RNASEH2A ACKR3 SPARC LRRC17 P3H2 CRELD1 THBS1 MCM8 ALYREF ESPL1 GASK1B EDN1 TRIP13 SGO2 ATAD2 ATF3 POLD1 ALDOC PCLAF SYNE2 CHAF1A E2F1 STARD10 PRC1 CPA4 ATP1B1 TACC3 IGF2 CENPL DHFR FAM167A CDCA2 WDR62 CLU ITGA11 ARHGAP11B SSRP1 NOG KIF20A FBXO2 BGN ARSA ETV1 NEK2 FANCA CKAP2 INCENP MMP2 EXOSC9 PIF1 BUB1 ADAMTS13 MYBL2 SPAG5 MVD DTYMK MCM5 BHLHE40 HJURP HNRNPM CDT1 STMN1 APOBEC3B MYL9 ARL6IP1 CHAF1B MIB2 KIF11 BRCA1 GREM1 NFKBIZ AURKB GINS2 INHBA NCAPD2 TUBA1B MFAP4 TPST2 CENPW MATN2 NR4A1 SLIT3 DBF4B PGGHG RRM2 SELPLG MAD2L1 BRCA2 ETV4 FOSB RAD21 CDCA7 RAD51AP1 HELLS ZNF117 H2AX SHISA4 ASF1B TMEM45A FOS PPP2R5B FBLN2 NEURL1B HMMR PHF19 CHTF18 NCAPH STIL MAMDC4 DEPDC1B IGFBP3 LRRC15 PLK1 CKAP2L CIT PGRMC2 GPSM2 LMNB2 CHEK1 DDX39A CDKN2C SCUBE3 ANLN FST MELK SDC1 HAPLN1 LRRN1 CNTRL CERCAM NUSAP1 BNIP3 MCM6 PBK FBXO5 SRPX2 TUBB4B NT5DC3 NME3 BIRC5 KIF2C DLGAP5 FANCI CLSPN H2AZ1 HEMK1 FSTL3 CCNB1 TK1 CENPM SMC2 NDC80 BLM NUF2 SACK1D CDK19 PTGS1 NRGN CLSTN2 MZT1 TMEM59L HMGB1 MT2A ERCC6L ACTA2 MYEOV TMPO UBE2C LOXL4 AMIGO2 P4HA1 EGR1 DIO2 DAAM2 C4orf46 TBC1D3F GMNN CIP2A COL16A1 CCNF PA2G4 TYMS CENPO MCM7 POLA2 TPM1 BMAL2 CKS2 KIF26B FBL CEP55 CLDN4 ECT2 ORC6 HMGB2 PPFIA4 MIS18BP1 NABP1 PIMREG SKA3 SH2D4A LMNB1 SMC1A TIMELESS GDF6 TBCK MN1 LCN9
Column: 13238_2021_887_MOESM2_ESM.xlsx-RNAseq_hMSC_39_vs_37-Unnamed_1
Caption: Supplementary file2 (XLSX 383 kb)

Genes (15): H2BC5 MKI67 RBM3 TOP2A PLOD2 MYBL2 P4HA1 H2AX RAD52 MUC5B COL6A3 HK2 IGFBP5 TROAP RGPD2
Column: 13238_2021_887_MOESM2_ESM.xlsx-RNAseq_hNeuron_39_vs_37-Differentially_expressed_genes_DEGs_under_febrile_temperature_39_in_hNeuron; 13238_2021_887_MOESM2_ESM.xlsx-RNAseq_hNeuron_39_vs_37-Unnamed_1
Caption: Supplementary file2 (XLSX 383 kb)

Genes (97): ESPL1 MEGF6 PCSK9 TNS2 ALDH6A1 INTS8 SDC1 RBM3 TPP1 MAN2A2 ATG16L2 PRRT2 SLC36A4 YJEFN3 PRC1 MXRA5 LOX GALT SLC6A6 RGCC CAVIN3 STK36 SLC7A3 IDH2 H2BC5 H2BC12 ZWINT COG4 ACAT2 STARD10 MFAP4 MYBL2 ZNF449 ASPM ADAM33 H1-2 MAMDC4 CXCL12 SCRG1 PLK1 HOXB6 ITGA6 PEX6 DLGAP5 ARG2 H2BC21 TRIP13 TMEM97 MYO7A WBP1 PAN2 KAZALD1 H2AC6 BCAM HLA-C LCAT KIF2C ISLR CHAC1 SEMA4F COL16A1 CENPF TBCK ZDHHC11 CRELD1 INHBE OPLAH TK1 RRM2 KHDRBS3 EDA2R SIAE NCAPG DPP10 MMP23B GGH HEMK1 MYO15B PCK2 MCM6 CCNA2 KNL1 SEC31B TGM2 SLC7A11 DKK2 CDAN1 NCAPG2 CDC20 PTH1R LMAN2L TRIB3 P2RX6 LRRN1 PPIF KIF11 ADAMTS20
Column: 13238_2021_887_MOESM2_ESM.xlsx-RNAseq_hVSMC_39_vs_37-Differentially_expressed_genes_DEGs_under_febrile_temperature_39_in_hVSMC
Caption: Supplementary file2 (XLSX 383 kb)

Genes (99): ASPM SLC6A6 TGM2 CXCL12 ADAMTS20 TK1 GGH CCNA2 INHBE CDC20 MT-ND6 H1-2 ATG16L2 H2BC21 TNS2 ZNF449 MEGF6 PLK1 SEC31B GALT PEX6 DLGAP5 MYO15B PRRT2 H2BC5 MAN2A2 H2AC6 PCSK9 NCAPG2 PTH1R RGCC TRIP13 KIF11 ESPL1 HOXB6 LOX CRELD1 NCAPG KIF2C PRC1 PCK2 STARD10 H2BC12 HEMK1 RRM2 DKK2 SEMA4F ALDH6A1 MFAP4 ARG2 SLC7A11 PAN2 KNL1 TMEM97 MCM6 SLC36A4 BCAM OPLAH ITGA6 CAVIN3 P2RX6 ADAM33 MMP23B SDC1 TPP1 PRICKLE4 KHDRBS3 YJEFN3 RBM3 DPP10 COL16A1 INTS8 SLC7A3 LCAT IDH2 TRIB3 LRRN1 MXRA5 ZWINT TBCK KAZALD1 EDA2R STK36 CDAN1 SCRG1 PPIF WBP1 ISLR HLA-C MYO7A COG4 LMAN2L SIAE MYBL2 CHAC1 CENPF ZDHHC11 ACAT2 MAMDC4
Column: 13238_2021_887_MOESM2_ESM.xlsx-RNAseq_hVSMC_39_vs_37-Unnamed_1
Caption: Supplementary file2 (XLSX 383 kb)

Genes (117): WNK2 HSPH1 PPARA H1-2 PLOD1 CMTM5 VMP1 SLC35E3 IRX4 CCNA2 EGLN1 NELL1 TENM4 PRKAA2 MCM7 NTN4 PLOD2 SEC14L5 HMGCS1 CENPU COMMD4 HMGCR NDRG1 CAVIN3 SLC2A3 STC1 POFUT4 PEX6 KIF2C HK2 MCM5 H2AC6 AKR1B1 BRIP1 PCNA VEGFA P4HA1 E2F1 RRM2 TPI1 RSPO3 H2AZ1 RPAP1 CACNA1H ABRA MFSD1 MCM6 BCL6 ZFHX2 COL25A1 P2RX1 CRELD1 MSMO1 SLIT3 P4HA2 PFKFB4 DHCR24 CEBPD RAB6B ERO1A H2BC5 SRL ENC1 DNASE1 NCAPG2 ARHGAP11A KIF26A CYP1B1 ARHGAP45 LMAN2L ID1 FBXO40 RORA H2BC21 MMAB ZBTB46 SMAD6 KDM6B MGST1 INHA PDLIM7 HMGB2 CLU KDM3A EIF3C CPXM1 RFC3 CIRBP PTH1R SULT1E1 EGLN3 TNFRSF12A ALDOA PLK1 GLS GFOD1 KNDC1 SLC1A3 COL4A6 MAMDC4 KIF11 NPPA ANKZF1 PFKFB3 AHNAK2 FZD6 MYBL2 HIF3A FEN1 RBM3 INSIG1 EGR1 FKBP4 STRIP2 ZDBF2 LRRC49 CUTA
Column: 13238_2021_887_MOESM2_ESM.xlsx-RNAseq_hCM_39_vs_37-Differentially_expressed_genes_DEGs_under_febrile_temperature_39_in_hCM
Caption: Supplementary file2 (XLSX 383 kb)

Genes (118): COL25A1 KIF11 MCM6 RSPO3 SLC2A3 SLC1A3 RFC3 NCAPG2 CIRBP COL4A6 PTH1R H2AC6 WNK2 PCNA NDRG1 SULT1E1 ZDBF2 NELL1 TENM4 CRELD1 CAVIN3 ARHGAP11A ZBTB46 PEX6 KNDC1 H1-2 PFKFB4 CMTM5 EGLN1 FBXO40 MCM7 CACNA1H NPPA KIF2C GFOD1 RPAP1 INSIG1 ERO1A LMAN2L SRL VEGFA FZD6 MFSD1 HMGCR DNASE1 MSMO1 MAMDC4 COMMD4 RORA TNFRSF12A PRKAA2 GLS P4HA2 CPXM1 CYP1B1 EGR1 AHNAK2 STC1 CLU VMP1 H2AZ1 CENPU ENC1 FKBP4 P4HA1 KIF26A CUTA HK2 PLK1 KDM3A RRM2 HMGB2 BRIP1 MGST1 HIF3A MCM5 ANKZF1 PFKFB3 LRRC49 TPI1 MMAB ID1 P2RX1 PPARA INHA POFUT4 HSPH1 DHCR24 SLC35E3 CCNA2 ALDOA MYBL2 EIF3C FEN1 AKR1B1 RAB6B IRX4 SMAD6 BCL6 UHRF1 ABRA ZFHX2 H2BC21 CEBPD PLOD1 PLOD2 KDM6B PDLIM7 HMGCS1 H2BC5 ARHGAP45 SLIT3 STRIP2 SEC14L5 RBM3 EGLN3 E2F1 NTN4
Column: 13238_2021_887_MOESM2_ESM.xlsx-RNAseq_hCM_39_vs_37-Unnamed_1
Caption: Supplementary file2 (XLSX 383 kb)

Genes (75): COL7A1 VGF UVSSA TBPL1 JUN STARD9 PYCR1 SLC36A4 SLC35E3 AHNAK RBM3 TMEM129 CCN2 ATP9A JMJD6 TARBP1 NCR3LG1 RASD1 HSPE1 BRCA2 TAGLN RPS15A GRIN2B DNPH1 CSRP2 DDHD2 FBN1 LMAN2L ID2 SDF2L1 FOXJ1 DOP1B ENOSF1 CKS2 CCDC167 MYLK HSP90AA1 COL1A1 WDR86 STIP1 PEX6 HSPH1 ZNF771 PIM1 TRIM22 MANF IDH2 FKBP4 CNPY3 EIF4A2 HSP90B1 MEGF6 IER2 CUL9 BANP SNX3 AHSA1 LEF1 COMMD6 OBSCN TRIR ANAPC11 CNTFR PIGG SLC6A6 UBB FKBP2 EGR1 CIRBP CHORDC1 H6PD P4HA1 FSIP2 ARK2C ZNF33A
Column: 13238_2021_887_MOESM2_ESM.xlsx-RNAseq_hNSC_39_vs_37-Differentially_expressed_genes_DEGs_under_febrile_temperature_39_in_hNSC
Caption: Supplementary file2 (XLSX 383 kb)

Genes (76): HSP90B1 LMAN2L FKBP2 CHORDC1 RASD1 IDH2 STIP1 UVSSA GRIN2B PYCR1 FSIP2 MEGF6 ANAPC11 FOXJ1 TBPL1 NCR3LG1 CIRBP RPS15A DDHD2 PIGG JUN PIM1 BANP LEF1 ATP9A CUL9 AHNAK CCN2 MYLK TAGLN STARD9 PEX6 HSPE1 CCDC167 CNTFR TARBP1 SDF2L1 COL1A1 COL7A1 HSPH1 RBM3 SNX3 JMJD6 SLC36A4 TMEM129 ARK2C ID2 NBPF15 AHSA1 FBN1 TRIR ZNF771 ENOSF1 IER2 CNPY3 EIF4A2 DNPH1 CKS2 DOP1B FKBP4 SLC6A6 EGR1 CSRP2 SLC35E3 VGF H6PD P4HA1 COMMD6 UBB BRCA2 WDR86 HSP90AA1 MANF ZNF33A TRIM22 OBSCN
Column: 13238_2021_887_MOESM2_ESM.xlsx-RNAseq_hNSC_39_vs_37-Unnamed_1
Caption: Supplementary file2 (XLSX 383 kb)

Genes (1086): NAV3 SOCS3 C6orf132 HHIP EVL SH3TC2 RCN3 SLC38A1 LMX1B HELZ2 LRP12 ELL2 BACE2 MYLIP KRT19 NEDD4L GNG7 ZNF395 MACROH2A2 ASS1 TNFAIP8 ATP13A2 MN1 SH2D5 DSCAM ENDOV MAGEB17 TBX1 LAMA4 GAS6 MMP2 SPRY4 SEMA6B DUSP3 NRIP3 PGF MSX1 MRGPRF PROSER2 KLF2 ODC1 COL6A1 ZNF185 EMILIN1 GASK1B NCAM2 RARG KLHL4 IFRD2 ZNF436 ROR2 VCAM1 HPCAL1 ERAP1 UGCG JAKMIP2 PLOD2 NFIX SFXN5 PRDM16 ATP6V1H RRP15 NCEH1 PLXNA4 AMIGO2 PKNOX1 PPME1 PROCR SERPINB8 APBA1 MTUS1 PHYKPL MSN SECTM1 ARHGDIB OCIAD2 KCNQ3 ARRB1 GALNT5 CREB5 C14orf132 BMPER CTSC PRKAG2 SCUBE3 KIFC2 GNGT2 AHR SIX1 PEG10 ADM2 RGMA PRPS1 SPP1 TRNP1 SYNGR1 SNU13 FGF1 NEDD9 MOXD1 RCOR2 CD59 PIK3C2B NOTCH3 PRRT2 EMC7 SORCS2 S1PR1 RGMB TAGLN FLG AP1S2 SNX18 CCL2 H6PD EPB41 LOXL4 VEGFA ANOS1 IGFBP7 CYGB PCDH7 ZNF853 CEP170 LTBP3 PTX3 ADAMTS18 SPON2 NRG1 FOSL1 SCD LGALS3 EFNB3 KRTAP1-1 CRHBP DENND2A SREBF2 DAGLB PTPRN ADK PHGDH IL7R DDX60 COL5A3 MT2A EIF3J MARS2 KIAA1549L GALNT14 PNP FAM171A2 TGFB2 ADAMTS10 ITPKB MYOCD FAIM2 AMOT CCN4 CDH6 RRAS2 SOD3 FLNC GDF5 GALNT15 TAGLN2 CXCL1 IRS2 HIGD1A CPXM1 MDGA1 PCDH18 ADGRB1 NOP53 RGS5 FAT1 TPBG DKK1 HCFC1R1 RELB DOCK6 PORCN TMEM267 RHOB ALDH1L2 ARL4C PAK1IP1 SOBP CDH4 TOR4A ITGA3 EIF2B3 OLFML3 PXYLP1 DOCK10 SLC1A3 SETD7 MDK RFK CCDC86 EPHA7 ROBO3 MXRA5 HMOX1 ADGRL4 KIF5A VDR DTX3 CACNB3 C20orf96 KNDC1 EFNB2 CSF1 LOX DDA1 IRF2BPL MET TBC1D2 VASH1 VANGL2 KCNK3 NDUFAF2 WNK4 KRT15 MYPN AGTR1 CYP26B1 PRRX2 TBC1D4 EBNA1BP2 SHANK3 TSKU PDGFRL HSP90AA1 NACAD PAWR DNER ADGRB3 CPPED1 CFH GLI1 SLC35F3 MRPL18 BCAM SEZ6L2 SYNGR3 LRRN1 POP1 MFAP4 MGAT5 FBLN1 PCBP3 STS TMEM47 SCD5 PPL NCAM1 SHTN1 DUSP6 COA4 DPH3 TNFRSF10D IL6R ACACB TRPC4 SEMA5A NRP2 DLX1 FMN1 NNMT KLF13 EXTL1 KRT34 NR2F1 PLSCR1 PARP14 EIF2S1 CCDC9B SLFN12 SH3RF1 PARP9 ABCA1 FGF2 PCIF1 NYNRIN MACIR SEPTIN5 STAT2 COLEC12 IRF1 AASDH GALNT6 RAB3B CAND2 FBXL16 ITGA11 CEMIP FBLN5 ADAM33 ADRB2 HAS3 PBX1 LIN7C NME1 MFSD2A IMP3 BNC2 RAPH1 SH3RF2 THEMIS2 TOX2 CYB5R1 GAP43 ANK3 CACNA1H F2RL2 RAB3IL1 TMEM65 HSD3B7 SNED1 IL1R1 BCAP31 TINAGL1 MAP3K20 DACT3 TUFT1 ADTRP CHRD CRIM1 COL16A1 DNM1 SOX12 ZIC1 WSB2 PNPLA7 HTRA3 MAMDC2 SERPINB7 JUNB COL5A2 NHSL3 DIRAS1 SGK1 MTMR11 ASAP3 COL8A1 DRP2 TMCC3 TBX3 SLC30A1 DCBLD1 UHMK1 TAMALIN FRZB DNMT3A RNF144A MEIS3 MACROD1 BCAR3 GYG2 PCDHGB6 ITGB4 GSTM2 SERPINE2 FIBIN BCL6 SOCS1 OSTF1 PTPRU SNX9 PPIF PTN GLI3 RAP1GDS1 PSMB10 DDX60L NHS ICAM5 DZIP3 MICAL2 FAS PLAT NFASC PLXNA2 ETS2 FAM193B UBASH3B GAL3ST4 APBB3 NKX2-6 NPR3 LMBRD2 KRT18 TIPE1 EGR1 SVIL PYCR1 ALG8 PLTP PPARA SETBP1 TIMM8A PDE7B DNAJC2 IGFBP3 SNTB1 LRIG3 DGKA TMEM44 PRNP NINL H2BC21 SMAD3 DDX10 ULBP2 FBXO32 ADAMTS1 PLA2G15 TM7SF2 MMP19 PSME1 GPC6 KREMEN1 ULBP1 SERTAD1 PIANP ADA CRMP1 SAMHD1 RCAN1 PUM3 SPINT1 IFITM1 DUSP1 SATB1 PCDHGC4 AHRR PLA2G4A DENND3 DUSP7 CPED1 F2RL1 G0S2 CCND1 TP53 PAMR1 CD40 CADM4 CHST11 RRP1 BICC1 TNS3 SERPINE1 DTX3L LETM1 OGFRL1 TLE2 NTSR1 PHC1 WNT5B TLE1 TSPAN13 PODN SYNE2 INAFM2 CEBPD COBLL1 ICAM1 CTDSP2 PLA2R1 ZIC5 PTGS1 IMPA2 LMO7 CTPS1 CD37 CLSTN3 ITM2C ZNF521 MOK RGS17 FNDC10 SLC25A30 CHST1 SPRYD7 PEA15 IGDCC4 WWC1 LDLR RUNX2 HK2 LITAF UBA7 GRPEL1 DUSP5 SALL2 TM2D2 PDE1C THBS2 STRA6 WWTR1 IPO5 UNK DDX21 PRICKLE1 SYTL3 THBD EBF4 ARHGAP32 IFIT3 SDHB PRDM8 NALCN PRRX1 CDKN1B LPIN3 OXTR BTN3A1 BCL2L11 SPOCK1 CHST2 TMEM130 ARNT2 IDH3A BMPR1B BTN3A3 FAP TAGLN3 ZNF362 SEPTIN6 LAMC2 ADAM23 POLR3G SGTB DDAH1 FILIP1L SLC7A5 RGS4 SERTAD4 ENPP2 KIF26A NLRC5 TMEM200B PLEKHA6 LPIN2 TNFRSF12A CAMK1D KCND1 SFRP1 ADGRA2 NHERF2 SEMA6C SOX4 PSMD2 STK36 PDE4A LGALS3BP CD151 ETV1 PRSS12 SLC12A7 PRKAR2B ADA2 SELENBP1 TRIM56 SYT11 ACKR3 MAB21L2 CYCS PDGFRB CDC42EP5 BRI3 NEGR1 KCNH3 CD109 PIEZO1 PDZRN3 HMGB2 TNRC18 PICALM CLDN11 JPT1 NYAP1 ERAP2 FAM167A HIC1 DPF3 H2BC12 PKNOX2 E2F7 NIPAL3 GPR162 CLEC11A ITGA6 NDFIP2 PCDH10 SCG2 XDH DNALI1 TMCO4 KCNJ2 PSMD14 PTPRS TTLL3 DNAJC15 UAP1 PARP8 CASP7 SACK1G ELOVL1 BKGD CXCL6 ZNF608 CSMD2 LIF CBS OBSCN VAT1L NES DSP TSC22D3 RAPGEFL1 C2orf68 COL3A1 PLD2 ITGA10 ADAMTS15 RUNX1T1 TPCN1 DPYSL3 WEE1 DPP7 TLR4 PCSK1N PAN2 CDKN1C EBF1 ABI3BP PLEKHG4B CLU IL11 FAXDC2 POLR2L RNF152 SCARA3 ASPH POLR2K RRP12 KSR1 ODAD2 C1QTNF1 SRGN MMP16 ARSL ELF2 PARP10 GLA AOX1 PPP2R2A BCORL1 FADS1 ZNF618 FADS2 SOAT1 LXN BCL9 TNFRSF19 PHLDB2 GAS1 AZIN2 COMMD8 GALM VCAN MCFD2 PWWP2A DCC CPNE2 CASP3 TRPV4 GLIS2 LTBP4 FLRT2 AURKA PLXDC1 ATP2A3 PITPNM2 PLCH2 OLFM2 EHBP1L1 GLIPR1 TCF7 AHNAK2 AFAP1L1 STYK1 SEMA3D CA11 TTLL11 GADD45A CAPG SREBF1 TMX2 LRRC8A RAB15 SIRAL2 EPB41L4B WNT7B RBPMS2 PLSCR4 CDCA4 CENPT SYNDIG1 WDR19 CTDSP1 COL18A1 NPTX1 ESM1 KPNA4 CCN2 DCLK1 RNF14 JUND OPCML CHD2 TRH PTGER2 PLEKHB2 MAP1LC3B FN1 SLC7A14 ARRDC4 ADGRG6 TMEM171 EZR ARHGEF40 SAT1 ZIC2 MAF ZCCHC24 SERPINF1 GLIPR2 PDGFA KRTAP2-3 SLCO3A1 ATP6V1G1 JAG1 FOXF1 ECHDC2 PPP2CB SLC14A1 DKK2 AFF3 GAA H1-0 CACNG7 SDAD1 TGIF1 TMEM132B DIAPH3 B4GALNT1 TM4SF1 IER5L MAP2K3 ZMIZ1 NAPG BEST1 PCOLCE SH3BP5L C1QTNF6 RELN KAZN IGFBP5 IGFBP6 DUSP4 OBSL1 SLC29A2 DCBLD2 CRYAB ABTB1 MBP MAP3K12 PKP4 COL1A1 GBP1 COL27A1 PLP2 APOL2 CLTB HSPB8 SMAD1 DOCK5 CCND2 TGFB3 PLAUR SHOX2 MOB1B TSPOAP1 RAB27B ANGPTL2 TRIM62 UBE2L6 BDKRB2 PTCH1 RELT NOG NT5E SORL1 VWA5A KAZALD1 NPTXR EEA1 BMF SUGCT MGAT3 KANK2 HAPLN1 KCNK2 TIMP3 ZMPSTE24 C11orf87 CCDC8 CNTLN MEGF6 TMEM245 RHOC TAF13 SLC6A9 OLFML2A CRYBG1 FAM43A SHC2 SLC4A11 THY1 LHPP CLMN IL17RC GLTP DHRS3 PKDCC SHROOM3 ITGA7 ID3 ENOSF1 IFI35 IFT140 DDT PTK7 IFIT1 CCDC85C GBP2 SEMA3F EFHC1 MARCHF4 SORD KIF26B BDNF SIX4 MTAP PALM ASXL3 PDGFRA EFS CEBPZ ALCAM HSPG2 NF2 MYLK OLFML2B CALM2 JCAD EHD4 GPATCH4 KLF10 PTGIS DYSF TNS2 PIM1 TNNT1 EDN1 EPB41L3 ACTG2 VGLL3 KIF13B RNF157 CDH2 PODXL ISYNA1 KRT8 NEK7 SEMA7A HBEGF SGMS2 CDH10 OLFML1 COL4A1 PCDHGB4 INHBA PLPP3 FXYD5 APOL1 ANXA1 LDB2 NHSL2 DYNC1H1 TUBB6 MIGA1 UACA CD82 BCCIP KLHL3 LEPROTL1 DDIT4 INPP4B NREP EPHB3 CHN1 SSH3 KRT7 CAP2 PRKCZ SEL1L3 LAMA5 GRAMD1B IFT172 TCEA3 SLFN11 LNPK FRMD5 NIBAN1 YBX3 CDK6 L1CAM RGS2 ZNF469 CPT1C FLT1 ARSI COPZ2 CCDC102A CD44 TRANK1 HERC4 ARHGEF4 DAAM2 LPAR1 GXYLT2 MMP1 NRK CSDC2 CRABP2 FGD6 SSR3 SEMA4G GFOD1 SPRYD3 SBDS ANKRD1 SHISA4 EPOR TCIRG1 RGL1 ARHGAP22 PDCD1LG2 SAMD9 SSBP2 BTN3A2 NIP7 PHLDA1 LRRC17 LRIG1 STC1 ZNF503 PA2G4 TMEM132D GSE1 SAMD9L MTHFR MRTO4 EMX2 USP28 NFATC2 C1QL1 TCEA2 PLEKHA4 SLC43A2 GPN1 SLC4A3 BCL3 TPM1 SCFD2 SIPA1 C12orf75 KIRREL3 GTPBP4 VASN MAFF INTS13 LRATD1 RAP1GAP2 CDC25B FAHD2B C1QL4 DNTTIP2 ANGPTL4 TLL2 NFKB2 ZNF84 CAVIN3 CNIH3 CD274 S1PR2 RAB21 DENND2B TMEM119 MEST MFAP5 TMOD3 NCLN GRK5 TRO EVA1A MOB3C SMURF2 NTN4 EFNA2 SLC22A17 ATP6V1D SV2A SMIM13 VWA1 PALM3 SULF2 FAM20C SLC2A1 BAZ2B PVR ST6GAL2 MME ELAC2 NFATC4 DCHS1 THBS1 SMTN GLT8D2 GRB14 KLHL21 PADI2 CHD3 CNTN3 ZBED3 TCF21 CHSY3 ZSWIM4 ENC1 HCCS CSRP1 COL6A2 NFKBIA APOL6 ADAMTS14 POLR1F NFATC1 WDR44 COL4A2 ATP8B3 CELSR2 ARHGAP28 MAN1A1 SLIT2 ST8SIA1 OSTM1 CHST3 LCN9 INKA2 FARSB CLCA2 COL12A1 HAS2 COL6A3 NETO1 C1RL ANXA2 DOCK11 CXCL8 TP53I11 LIMD2 ADARB1 FHL2
Column: 13238_2021_887_MOESM3_ESM.xlsx-37_KD_sgCDC20_vs_sgNTC-Differentially_expressed_genes_DEGs_upon_CDC20_knockdown_under_37_culture
Caption: Supplementary file3 (XLSX 477 kb)

Paper: PMC9232687 (part 1 of 2)
